Paper: PMC12226589
Source: Rummagene, which extracts columns of genes from supplementary tables. Genes are given as human symbols even where the study used another organism, and not in the table's order.

Column: DataSheet2.xlsx-9-Supplementary_Table_9_Analyzing_the_network_with_CytoHubba_revealed_the_top_50_nodes_based_on_the_degree_which_is_the_number_of_interactions_of_a_gene_in_a_network
Genes (25): DBI, COX6C, STX3, NDUFAB1, MRPL51, MRPL22, SF3B5, NDUFS5, SNRPD2, CUTA, TOMM6, LSM3, MICOS13, NIBAN1, UQCRQ, ATP5PO, HINT1, COX14, NDUFB2, COXFA4, SSR4, COX5B, COA3, NDUFB11, PYGL

Column: DataSheet2.xlsx-9-Unnamed_2
Genes (25): ACSL1, PHF21A, AQP9, TOMM5, MXD1, SRPK1, MMP25, ATP5MJ, KRTCAP2, SEM1, RPS27L, CREB5, SLIRP, MRPS33, MAPK14, PFKFB4, MRPL36, ALPK1, EIF3K, MCTP2, TBCA, ATP5MF, NDUFB10, DENND3, MRPL13

Column: DataSheet2.xlsx-10-Supplementary_Table_10_Radiality_analysis_by_the_CentiScape2_2_plugin_indicated_NDUFB2_as_the_regulator_in_the_major_model
Genes (37): COX6C, ATP5MF, COX5B, TBCA, MRPL36, DBI, MRPS33, NDUFS4, MICOS13, UQCRQ, MRPL13, COX14, SF3B5, NDUFS5, SLIRP, COA3, SSR4, RPS27L, MRPL51, SNRPD2, CUTA, KRTCAP2, SEM1, ATP5PO, NDUFAB1, EIF3K, HINT1, NDUFB2, LSM3, SNRPF, ATP5MJ, NDUFB11, COXFA4, TOMM5, MRPL22, NDUFB10, TOMM6

Column: DataSheet2.xlsx-11-Supplementary_Table_11_IBD-specific_candidates_achieved_by_the_LASSO_feature_selection
Genes (15): EIF5A, IL4R, SLC9A8, GZMB, MMP25, LAIR2, CD160, CTSW, LTF, FGFBP2, PDZK1IP1, SLC26A8, MMP9, VPREB3, KLRF1
